Source: Rummagene, which extracts columns of genes from supplementary tables. Genes are given as human symbols even where the study used another organism, and not in the table's order.

Genes (42): GSTP1 CYP2D6 CYP26A1 XDH SPG7 CHST8 CYP4F3 CBR1 GSTA2 CYP2B6 SLC19A1 UGT2B7 ADH1A CYP2C19 CHST2 ABCB1 SLC15A1 SULT1B1 SLC7A7 ADH1C CYP4F11 CYP24A1 SLCO5A1 CYP2C18 SULT1E1 SULT4A1 SLC28A3 MAT1A CYP2A6 SLCO1B1 ABCC4 ALB FAAH SULT1C2 SLC22A1 SULT2B1 PON3 COMT ADH6 CHST13 ABCG1 PON1
Column: pone.0126113.s003.docx-0-Gene
Caption: multiple SNPs within a gene, and for two datasets, using the meta-P ACT procedure. S1–**S3**  Meta-PACT Gene-wise Results.(DOCX)  Click here for additional data file

Genes (42): SLC28A2 CROT SLC22A4 SLC10A2 CYP4F8 ARSA UGT2B15 FMO2 GSTM4 NNMT CHST10 GSTZ1 ABCC3 CHST11 SLC22A7 CYP1B1 AKAP9 ABCG2 GSTA1 ABCC1 PNMT UGT2B11 DPYD GSTA3 CYP11B1 ARNT CHST1 GSTM3 CYP17A1 CYP2E1 PPARD SLC5A6 CYP8B1 CHST3 CDA ABCC8 CYP4Z1 UGT1A1 SLC22A8 ATP7B MAOB TPSG1
Column: pone.0126113.s003.docx-0-Gene_1
Caption: multiple SNPs within a gene, and for two datasets, using the meta-P ACT procedure. S1–**S3**  Meta-PACT Gene-wise Results.(DOCX)  Click here for additional data file

Genes (43): SULT1A1 NR1I3 ALDH2 CYP2A7 CYP4F12 CYP4F2 GSTM5 ADH4 CBR3 RPL13 FMO1 NAT1 SLC22A14 UGT2A1 CYP2C9 AOX1 SLC22A12 CYP11B2 SLC22A5 EPHX2 CYP19A1 TPMT ABCB4 SLC6A6 CES2 HNMT NQO1 CYP3A43 CYP51A1 RALBP1 CYP2A13 UGT1A9 SLCO1A2 CHST5 CHST7 SLCO3A1 CYP7A1 ABCC5 POR SLC16A1 AHR CYP4B1 CYP7B1
Column: pone.0126113.s003.docx-0-Gene_2
Caption: multiple SNPs within a gene, and for two datasets, using the meta-P ACT procedure. S1–**S3**  Meta-PACT Gene-wise Results.(DOCX)  Click here for additional data file

Genes (43): NAT2 NR1I2 CYP1A2 SLC22A13 ATP7A SLC22A11 SLC7A8 NR3C1 SULT2A1 SLCO4A1 ABCC2 GSTA4 UGT1A3 ABCB11 SLC15A2 CYP2F1 CYP39A1 ADH5 EPHX1 ALDH3A1 MAOA PTGIS SLCO1B3 GSTA5 PPARG HMGCR RXRA SLC22A3 VKORC1 SLC13A1 SLC7A5 CYP20A1 UGT2B4 CYP4A11 ALDH1A1 GSTO1 FMO3 SLC28A1 SLC22A2 UGT1A6 FMO4 ABCC6 CYP2J2
Column: pone.0126113.s003.docx-0-Gene_3
Caption: multiple SNPs within a gene, and for two datasets, using the meta-P ACT procedure. S1–**S3**  Meta-PACT Gene-wise Results.(DOCX)  Click here for additional data file

Genes (10): CBR1 SPG7 CYP2A6 CHST8 SLC15A1 CYP4F3 SLCO1B1 XDH CYP2D6 CHST13
Column: pone.0126113.s004.docx-0-Gene
Caption: sample, CEU with predesigned assays, and two had custom assays designed (S1 File and **S4 Table**)  SNPs chosen for TaqMan SNP Genotyping Assay Genotyping.(DOCX)  Click here for additional data file

Genes (7): CYP2A6 CBR1 CYP2D6 XDH SLC15A1 SLCO1B1 CYP4F3
Column: pone.0126113.s007.docx-0-Gene
Caption: DMET SNPs were associated with prospective abstinence over all participants, at either time point (**S7 Table**)  DMET SNPs and Prospective Abstinence in Eight RCTs.(DOCX)  Click here for additional data file

Paper: PMC4488893
